Paper: PMC8004494
Gene lists read by software from the paper's tables and supplementary files (Rummagene). Names were converted to human gene symbols, whatever the organism studied; row order is not kept.

Column: 18_2020_Article_3714.nxml--Gene
Caption: have already focussed on the most recent findings regarding the epigenetic origin of NDDs [**1**]  NDD-Associated Chromatin RemodelersACTL6AACTL6BARID1AARID1BARID2ARL14EPARXATRXAUTS2CBPCDK5RAP2CHD1CHD2CHD3CHD4CHD5CHD6CHD7CHD8CHD9CTCFDAXXDNMT1DNMT3ADNMT3BDPF1DPF2DPF3EEDEHMT1EHMT2EZH1EZH2HDAC1HDAC2HDAC8HP1γINO80AKANSL1KANSL2KAT6AKAT6BKAT8KDM5CKDM6AKMD1AKMT2AKMT2CKMT2DMBD5MECP2NIPBLNR1I3PHC1PHF10PHF6PHF8PRDM8RAD21RING1BSETB2SETD5SETDB1SMARCA2SMARCA4SMARCA5SMARCB1SMARCC1SMARCC2SMARCD1SMARCE1SMC1ASMC3SOX11SRCAPSUV39H1SUZ12YY1YY1AP1ZNF143ZNF644ZNF711
Genes (78): KANSL1 SUV39H1 CHD3 DNMT1 HDAC1 KAT6A ACTL6B RNF2 HDAC2 ARID1B ATRX CHD4 SUZ12 ARL14EP CDK5RAP2 DPF2 SMARCB1 SMARCE1 SMARCD1 AUTS2 SRCAP PHC1 KDM5C KMT2C ACTL6A SETDB1 SMARCC1 PHF10 EHMT2 SMARCA2 CHD5 MBD5 SMC3 ARID1A SMARCA4 DNMT3A YY1AP1 EHMT1 KANSL2 YY1 DPF3 CHD8 MECP2 ZNF143 SMARCA5 ARID2 SOX11 EZH1 PHF6 CTCF RAD21 ZNF711 KDM6A CHD2 DNMT3B SMARCC2 EED NR1I3 ARX ZNF644 INO80 KMT2D NIPBL CHD6 CHD1 DPF1 DAXX EZH2 SMC1A CHD9 PRDM8 CHD7 KMT2A KAT6B HDAC8 PHF8 SETD5 KAT8
